Source: Rummagene, which extracts columns of genes from supplementary tables. Genes are given as human symbols even where the study used another organism, and not in the table's order.

Genes (5): C6orf47, CLIC1, BAG6, GPANK1, PRB3
Column: main.nxml--Treatment_groups
Caption: 400 mg/kg body weight showed reversed changes in these values towards the normal level (**Table 5**)  Effect of EEIP on serum enzymes and lipid proteinsG1G2G3G4G5G6

Paper: PMC6598798
